Paper: PMC12884779 (part 2 of 2)
Gene lists read by software from the paper's tables and supplementary files (Rummagene). Names were converted to human gene symbols, whatever the organism studied; row order is not kept.

Column: ADVS-13-e14502-s004.csv--Table_S4
Genes (1042): AAMP, ABHD2, ACADVL, ACAP1, ACOT9, ACP5, ACTN4, ACTR3, ADAM28, ADAM8, ADGRE5, ADGRG3, ADRM1, AGO2, AGPAT5, AHI1, AHSA1, AIF1, AIMP1, AIP, AK2, AKAP13, AKNA, ALDOA, ALOX5AP, ANAPC16, ANKRD10, ANKRD13A, ANKRD37, ANKRD44, ANKZF1, ANP32A, ANP32B, ANXA1, ANXA2, ANXA5, ANXA6, AOAH, AP1S2, AP2S1, APBB1IP, APMAP, APOBEC3C, APOBEC3G, APOLD1, APPL1, ARHGAP24, ARHGAP25, ARHGAP30, ARHGAP9, ARHGEF2, ARID5B, ARL3, ARL6IP1, ARL6IP5, ARLN, ARPC1B, ARPC2, ARPC3, ARPC5, ARPC5L, ARRDC2, ASXL2, ATF7IP2, ATOX1, ATP1B3, ATP5F1C, ATP5F1D, ATP5IF1, ATP5MC3, ATP5MF, ATP5MK, ATP5PF, ATP6V0B, ATP6V0E1, ATP6V1F, ATRX, B4GALT1, BACH1, BACH2, BAG3, BANF1, BANK1, BASP1, BATF, BAX, BCAP31, BCL2, BCL2A1, BHLHE40, BID, BIRC3, BLNK, BLOC1S1, BNIP3, BNIP3L, BRD2, BRK1, BSG, BST2, BTG2, BTG3, BTK, BTN3A2, BUB3, C11orf98, C12orf75, C14orf119, C1orf21, CACYBP, CALCOCO2, CALM3, CANX, CAP1, CAPZB, CARD16, CARD19, CARS1, CASP1, CAST, CBLB, CBX3, CCDC107, CCDC167, CCDC50, CCDC66, CCDC85B, CCL4, CCL4L2, CCL5, CCNB1IP1, CCNG2, CCR7, CCT3, CCT4, CCT6A, CCT8, CD19, CD2, CD200, CD22, CD247, CD27, CD28, CD2BP2, CD300A, CD37, CD38, CD3D, CD3G, CD4, CD40, CD47, CD48, CD5, CD53, CD55, CD6, CD63, CD68, CD7, CD72, CD74, CD79A, CD79B, CD82, CD83, CD8A, CD8B, CD96, CDC42EP3, CDK2AP2, CDKN1A, CDKN1B, CEP170, CFL1, CFLAR, CHCHD10, CHD2, CHLSN, CHORDC1, CHPT1, CHST12, CIAO2A, CIMAP1B, CIRBP, CKLF, CKS2, CLDND1, CLEC2B, CLEC2D, CLIC1, CLIC3, CLPP, CLTA, CMC1, CMTM6, CMTM7, CNIH1, CNOT1, CNPPD1, COPB2, COPE, COPZ1, CORO1A, COTL1, COX5A, COX6A1, COX6B1, COX7B, COX8A, COXFA4, CPNE1, CPNE3, CR2, CREBZF, CREM, CRIP1, CSNK1G3, CSNK2B, CST3, CST7, CSTB, CTLA4, CTSB, CTSC, CTSD, CTSH, CTSS, CTSW, CUTA, CXCL13, CXCR3, CXCR4, CXCR5, CXCR6, CYBA, CYBC1, CYCS, CYRIA, CYSTM1, CYTIP, DAD1, DARS1, DAZAP2, DBI, DCAF7, DDAH2, DDIT4, DDX17, DENND2D, DERL1, DGKE, DGUOK, DHRS3, DMXL1, DNAJA1, DNAJB1, DNAJB4, DNPH1, DOK2, DRAM2, DRAP1, DUSP1, DUSP11, DUSP16, DUSP2, DUSP21, DUSP22, DUSP4, DYNLL1, DYNLRB1, DYNLT1, EBF1, ECH1, EEF1B2, EEF1G, EID1, EIF2AK3, EIF2S2, EIF2S3, EIF3E, EIF3L, EIF4A1, EIF4A2, ELOB, ELOVL5, EMD, EML2, EML4, EMP3, ENO1, ENTPD1, EPC1, ERGIC1, EVI2A, EVI2B, EVL, EZR, FAAH2, FABP5, FAM162A, FAM3C, FAS, FCER1G, FCER2, FCMR, FERMT3, FKBP11, FKBP1A, FKBP8, FLNA, FLOT1, FLT3LG, FMNL1, FNBP1, FOS, FOSL2, FOXP1, FOXP3, FTL, FYN, GABARAP, GABARAPL1, GABARAPL2, GADD45B, GALM, GALNT2, GAPDH, GBP2, GBP4, GBP5, GDI2, GGA2, GHITM, GIMAP1, GIMAP2, GIMAP4, GIMAP7, GK, GLIPR2, GLRX, GLUL, GNA13, GNA15, GNB2, GNG2, GNG5, GNG7, GNLY, GPBP1, GPI, GPR183, GPX1, GPX4, GRB2, GRINA, GRN, GRSF1, GSTK1, GSTO1, GSTP1, GZMA, GZMB, GZMH, GZMK, GZMM, H2AC19, H2AC6, H2AZ1, HAVCR2, HDAC7, HDIP1, HDLBP, HIF1A, HILPDA, HLA-DMA, HLA-DMB, HLA-DPA1, HLA-DPB1, HLA-DQA1, HLA-DQA2, HLA-DQB1, HLA-DRA, HLA-DRB1, HLA-DRB5, HM13, HMGA1, HMGB2, HMGN1, HMGN2, HMGN3, HMOX1, HNRNPA2B1, HNRNPA3, HNRNPF, HNRNPK, HNRNPLL, HOPX, HPRT1, HSBP1, HSH2D, HSP90AA1, HSP90AB1, HSP90B1, HSPA1A, HSPA1B, HSPA4, HSPA5, HSPA6, HSPA8, HSPB1, HSPD1, HSPE1, HSPH1, HTATIP2, HVCN1, ICAM1, ICOS, ID2, ID3, IER2, IFI16, IFI27L2, IFI6, IFITM2, IFITM3, IFNAR2, IFNG, IFNGR2, IFRD1, IFT25, IFT57, IGFLR1, IKZF2, IKZF3, IL2RA, IL2RB, IL2RG, IL32, IL6ST, IL7R, ILK, IMPDH2, INPP5F, INSIG1, INSIG2, IRAG2, IRF1, IRF2, IRF4, IRF7, IRF8, ISCU, ISG15, ISG20, ITGA4, ITGAE, ITGB1, ITM2A, ITM2C, ITSN2, IZUMO4, JAK1, JAML, JAZF1, JPT1, JUN, KCNAB2, KDELR1, KDELR2, KDM4B, KDM5B, KGD4, KLF2, KLF6, KLRB1, KLRC1, KLRC2, KLRC3, KLRC4, KLRD1, KMT2A, KPNB1, KTN1, LAG3, LAMTOR5, LAPTM5, LASP1, LAT2, LAYN, LBH, LBR, LCK, LCP1, LCP2, LDHA, LDHB, LDLRAD4, LEF1, LEPROTL1, LGALS1, LGALS3, LIMS1, LMAN1, LMAN2, LMBRD1, LPXN, LRRFIP1, LSM2, LSP1, LTA4H, LTB, LUC7L3, LY6E, LY9, LYAR, LYN, LYST, M6PR, MAF, MAGEH1, MAL, MALT1, MAP3K8, MAPK8IP3, MAPRE2, MARCKSL1, MAT2B, MATK, MBNL2, MCL1, MCM5, MCTP2, MEA1, MEF2A, MEF2C, MGAT1, MGAT4A, MIF, MIMS1, MIS18BP1, MKNK2, MOB3A, MPG, MRPL10, MRPL18, MRPL51, MRPL52, MRPS34, MRPS6, MS4A1, MSN, MT2A, MTHFD2, MTPN, MTSS1, MYH9, MYL6, N4BP3, NAA38, NAA50, NABP1, NAMPT, NAP1L4, NAPA, NCF1, NCOA3, NCOR2, NDFIP1, NDNF, NDUFA11, NDUFA13, NDUFA6, NDUFB1, NDUFB10, NDUFB3, NDUFB4, NDUFS6, NDUFS8, NDUFV2, NEDD8, NEIL1, NELL2, NEU1, NFATC1, NFE2L2, NFKB1, NFKB2, NFKBIA, NFKBID, NFKBIZ, NGFR, NGLY1, NHERF1, NIN, NINJ1, NKG7, NME3, NOP10, NOP53, NOP58, NOSIP, NPC2, NR3C1, NR4A1, NR4A2, NRDC, NSD3, NSF, NUCB1, NUDCD2, NUDT21, OAZ1, ODC1, OPTN, ORAI2, OSTF1, P2RY10, P2RY8, P4HA1, P4HB, PA2G4, PAG1, PAK2, PALM2AKAP2, PAM, PARK7, PARP1, PARP14, PARVB, PBXIP1, PCBP1, PCBP2, PCED1B, PCMT1, PCMTD1, PDCD1, PDCD6, PDE3B, PDE4B, PDE4D, PDIA6, PDLIM1, PEA15, PELI1, PEX3, PFKFB3, PFKL, PFN1, PGAM1, PGD, PGK1, PGM1, PHACTR1, PHLDA1, PHTF2, PIGQ, PIK3IP1, PIK3R1, PIKFYVE, PIM1, PIM2, PIM3, PKIG, PKM, PLAAT4, PLAC8, PLCG2, PLEK, PLEKHA2, PLIN2, PLPP5, PLSCR1, PMAIP1, POFUT4, POLD4, POLR1H, POLR2E, POLR2G, POU2F2, PPIB, PPM1G, PPP1CA, PPP1R12A, PPP1R15A, PPP1R18, PPP2R5C, PPP4C, PRDM2, PRDX1, PRDX3, PRDX5, PRDX6, PRF1, PRKAR1A, PRKCH, PRKD3, PRMT1, PSAP, PSMA1, PSMA3, PSMA4, PSMA5, PSMA6, PSMA7, PSMB10, PSMB2, PSMB3, PSMB6, PSMB8, PSMB9, PSMC4, PSMD13, PSMD8, PSME1, PSME2, PSTPIP1, PTGES3, PTPN1, PTPN22, PTPRC, PTPRCAP, PTTG1, PXK, PYCARD, PYHIN1, RAB10, RAB11A, RAB1B, RAB27A, RAB30, RAB8B, RAB9A, RABAC1, RABGAP1L, RAC1, RAC2, RAD21, RALA, RALGDS, RALGPS2, RALY, RAP1A, RASAL3, RASGRP1, RBM17, RBM3, RBPJ, RBX1, RCC1, RCSD1, REEP5, REL, RELB, RERE, RESF1, RFTN1, RGCC, RGPD2, RGS1, RGS11, RGS12, RGS2, RHBDD2, RHOA, RHOB, RHOC, RHOG, RIN3, RIPK2, RNASEK, RNASET2, RNF125, RNF130, RNF145, RNF149, RNF181, RNF19A, RNF213, RNF5, ROCK1, ROMO1, RORA, RPL10A, RPL22L1, RPL36A, RPL4, RPN1, RPS20, RPS27L, RPS4Y1, RRAS2, RRBP1, RSBN1L, RTCB, RTKN2, RUBCN, RUBCNL, RUNX3, S100A11, S100A4, S1PR1, SAMD9, SAMHD1, SAMSN1, SAR1B, SAT1, SBDS, SCAMP2, SDF4, SDHA, SEC11A, SEC11C, SEC14L1, SEC24A, SEC61B, SECISBP2, SEL1L3, SELENOH, SELL, SELPLG, SERF2, SERINC3, SERPINB1, SERPINB9, SERPINH1, SESN3, SETD5, SF1, SF3A2, SGTB, SH2D1A, SH2D1B, SH2D2A, SH3BGRL, SH3KBP1, SHISA5, SHMT2, SIPA1L1, SIRAL2, SIT1, SKAP1, SLA, SLA2, SLAMF1, SLC16A3, SLC1A4, SLC25A5, SLC2A3, SLC38A1, SLC38A2, SLC3A2, SLC50A1, SLC75A1, SLF1, SMAP2, SMC4, SMC6, SMCHD1, SMDT1, SMG1, SMIM14, SNAP23, SNAP47, SNRPD3, SNRPG, SNX2, SNX3, SNX5, SNX9, SOD1, SOD2, SP100, SP140, SPCS2, SPI1, SPIB, SPINT2, SPN, SPOCK2, SPPL2A, SPTAN1, SQSTM1, SREBF2, SRGN, SRI, SRRT, SRSF4, SRSF5, SSR3, ST6GAL1, ST8SIA4, STAM, STARD3NL, STARD7, STAT1, STAT3, STAT5A, STAT5B, STAT6, STING1, STIP1, STMN1, STX7, SUMO2, SURF4, SUSD3, SWAP70, SYNE2, SYNGR2, SYNRG, SYPL1, SYTL2, SYTL3, TAF1D, TAGAP, TAGLN2, TALDO1, TANK, TAP1, TBC1D4, TBCA, TCF4, TCL1A, TCP1, TESK2, TFRC, TGFB1, THEMIS, TIGIT, TIMM17B, TIMP1, TLE5, TLK1, TLN1, TMBIM6, TMC8, TMCO1, TMED9, TMEM131L, TMEM140, TMEM179B, TMEM256, TMEM258, TMEM50A, TMEM59, TMOD3, TMX1, TNFAIP8, TNFRSF13C, TNFRSF18, TNFRSF1B, TNFRSF4, TNFRSF9, TNFSF10, TNIK, TNIP1, TNKS, TOB1, TOX, TPD52, TPI1, TPP1, TPR, TRA2A, TRAF1, TRAF3, TRAPPC1, TRMT112, TSC22D4, TSPAN3, TSPO, TTC1, TTC3, TUBA1B, TUBA4A, TUBB, TUBB1, TUBB3, TUT4, TWF2, TXN, TXN2, TXNIP, TXNL1, TYMP, TYROBP, UBB, UBC, UBE2A, UBE2B, UBE2E3, UBE2F, UBE2J1, UBE2K, UBE2L6, UBL5, UCP2, UNC119, UPP1, UQCRC2, USP15, USP22, USP47, USP48, UVRAG, UXS1, VAMP5, VAMP8, VASP, VCP, VCPKMT, VDAC1, VPS28, WAS, WDR1, WDR54, WDR83OS, WHAMM, WHRN, WIPF1, WNK1, WSB1, XCL1, XCL2, YWHAB, YWHAE, YWHAH, ZBTB25, ZC3H12D, ZCCHC7, ZEB1, ZEB2, ZFAND2A, ZFP36L1, ZFP36L2, ZNF292, ZNF331, ZNF581, ZNF706, ZNHIT1

Column: ADVS-13-e14502-s004.csv--Unnamed_7
Genes (1027): AAMP, ABHD2, ACADVL, ACAP1, ACOT9, ACP5, ACTN4, ACTR3, ADAM28, ADAM8, ADGRE5, ADGRG3, ADRM1, AGO2, AGPAT5, AHI1, AHSA1, AIF1, AIMP1, AIP, AK2, AKAP13, AKNA, ALDOA, ALOX5AP, ANAPC16, ANKRD10, ANKRD13A, ANKRD37, ANKRD44, ANKZF1, ANP32A, ANP32B, ANXA1, ANXA2, ANXA5, ANXA6, AOAH, AP1S2, AP2S1, APBB1IP, APMAP, APOBEC3C, APOBEC3G, APOLD1, APPL1, ARHGAP24, ARHGAP25, ARHGAP30, ARHGAP9, ARHGEF2, ARID5B, ARL3, ARL6IP1, ARL6IP5, ARLN, ARPC1B, ARPC2, ARPC3, ARPC5, ARPC5L, ARRDC2, ASXL2, ATF7IP2, ATOX1, ATP1B3, ATP5F1C, ATP5F1D, ATP5IF1, ATP5MC3, ATP5MF, ATP5MK, ATP5PF, ATP6V0B, ATP6V0E1, ATP6V1F, ATRX, B4GALT1, BACH1, BACH2, BAG3, BANF1, BANK1, BASP1, BATF, BAX, BCAP31, BCL2, BCL2A1, BHLHE40, BID, BIRC3, BLNK, BLOC1S1, BNIP3, BNIP3L, BRD2, BRK1, BSG, BST2, BTG2, BTG3, BTK, BTN3A2, BUB3, C11orf98, C12orf75, C14orf119, C1orf21, CACYBP, CALCOCO2, CALM3, CANX, CAP1, CAPZB, CARD16, CARD19, CARS1, CASP1, CAST, CBLB, CBX3, CCDC107, CCDC167, CCDC50, CCDC66, CCDC85B, CCL4, CCL4L2, CCL5, CCNB1IP1, CCNG2, CCR7, CCT3, CCT4, CCT6A, CCT8, CD19, CD2, CD200, CD22, CD247, CD27, CD28, CD2BP2, CD300A, CD37, CD38, CD3D, CD3G, CD4, CD40, CD47, CD48, CD5, CD53, CD55, CD6, CD63, CD68, CD7, CD72, CD74, CD79A, CD79B, CD82, CD83, CD8A, CD8B, CD96, CDC42EP3, CDK2AP2, CDKN1A, CDKN1B, CEP170, CFL1, CFLAR, CHCHD10, CHD2, CHLSN, CHORDC1, CHPT1, CHST12, CIAO2A, CIMAP1B, CIRBP, CKLF, CKS2, CLDND1, CLEC2B, CLEC2D, CLIC1, CLIC3, CLPP, CLTA, CMC1, CMTM6, CMTM7, CNIH1, CNOT1, CNPPD1, COPB2, COPE, COPZ1, CORO1A, COTL1, COX5A, COX6A1, COX6B1, COX7B, COX8A, COXFA4, CPNE1, CPNE3, CREBZF, CREM, CRIP1, CSNK1G3, CSNK2B, CST3, CST7, CSTB, CTLA4, CTSB, CTSC, CTSD, CTSH, CTSS, CTSW, CUTA, CXCL13, CXCR3, CXCR4, CXCR5, CXCR6, CYBA, CYBC1, CYCS, CYRIA, CYSTM1, CYTIP, DAD1, DARS1, DAZAP2, DBI, DCAF7, DDAH2, DDIT4, DDX17, DENND2D, DERL1, DGKE, DGUOK, DHRS3, DMXL1, DNAJA1, DNAJB1, DNAJB4, DNPH1, DOK2, DRAM2, DRAP1, DUSP1, DUSP16, DUSP2, DUSP4, DYNLL1, DYNLRB1, DYNLT1, EBF1, ECH1, EEF1B2, EEF1G, EID1, EIF2AK3, EIF2S2, EIF2S3, EIF3E, EIF3L, EIF4A1, EIF4A2, ELOB, ELOVL5, EMD, EML2, EML4, EMP3, ENO1, ENTPD1, EPC1, ERGIC1, EVI2A, EVI2B, EVL, EZR, FAAH2, FABP5, FAM162A, FAM3C, FAS, FCER1G, FCER2, FCMR, FERMT3, FKBP11, FKBP1A, FKBP8, FLNA, FLOT1, FLT3LG, FMNL1, FNBP1, FOS, FOSL2, FOXP1, FOXP3, FTL, FYN, GABARAP, GABARAPL1, GABARAPL2, GADD45B, GALM, GALNT2, GAPDH, GBP2, GBP4, GBP5, GDI2, GGA2, GHITM, GIMAP1, GIMAP2, GIMAP4, GIMAP7, GK, GLIPR2, GLRX, GLUL, GNA13, GNA15, GNB2, GNG2, GNG5, GNG7, GNLY, GPBP1, GPI, GPR183, GPX1, GPX4, GRB2, GRINA, GRN, GRSF1, GSTK1, GSTO1, GSTP1, GZMA, GZMB, GZMH, GZMK, GZMM, H2AC19, H2AC6, H2AZ1, HAVCR2, HDAC7, HDIP1, HDLBP, HIF1A, HILPDA, HLA-DMA, HLA-DMB, HLA-DPA1, HLA-DPB1, HLA-DQA1, HLA-DQA2, HLA-DQB1, HLA-DRA, HLA-DRB1, HLA-DRB5, HM13, HMGA1, HMGB2, HMGN1, HMGN2, HMGN3, HMOX1, HNRNPA2B1, HNRNPA3, HNRNPF, HNRNPK, HNRNPLL, HOPX, HPRT1, HSBP1, HSH2D, HSP90AA1, HSP90AB1, HSP90B1, HSPA1A, HSPA1B, HSPA4, HSPA5, HSPA6, HSPA8, HSPB1, HSPD1, HSPE1, HSPH1, HTATIP2, HVCN1, ICAM1, ICOS, ID2, ID3, IER2, IFI16, IFI27L2, IFI6, IFITM2, IFITM3, IFNAR2, IFNG, IFNGR2, IFRD1, IFT25, IFT57, IGFLR1, IKZF2, IKZF3, IL2RA, IL2RB, IL2RG, IL32, IL6ST, IL7R, ILK, IMPDH2, INPP5F, INSIG1, INSIG2, IRAG2, IRF1, IRF2, IRF4, IRF7, IRF8, ISCU, ISG15, ISG20, ITGA4, ITGAE, ITGB1, ITM2A, ITM2C, ITSN2, IZUMO4, JAK1, JAML, JAZF1, JPT1, JUN, KCNAB2, KDELR1, KDELR2, KDM4B, KDM5B, KGD4, KLF2, KLF6, KLRB1, KLRC1, KLRC2, KLRC3, KLRC4, KLRD1, KMT2A, KPNB1, KTN1, LAG3, LAMTOR5, LAPTM5, LASP1, LAT2, LAYN, LBH, LBR, LCK, LCP1, LCP2, LDHA, LDHB, LDLRAD4, LEF1, LEPROTL1, LGALS1, LGALS3, LIMS1, LMAN1, LMAN2, LMBRD1, LPXN, LRRFIP1, LSM2, LSP1, LTA4H, LTB, LUC7L3, LY6E, LY9, LYAR, LYN, LYST, M6PR, MAF, MAGEH1, MAL, MALT1, MAP3K8, MAPK8IP3, MAPRE2, MARCKSL1, MAT2B, MATK, MBNL2, MCL1, MCM5, MCTP2, MEA1, MEF2A, MEF2C, MGAT1, MGAT4A, MIF, MIMS1, MIS18BP1, MKNK2, MOB3A, MPG, MRPL10, MRPL18, MRPL51, MRPL52, MRPS34, MRPS6, MS4A1, MSN, MT2A, MTHFD2, MTPN, MTSS1, MYH9, MYL6, N4BP3, NAA38, NAA50, NABP1, NAMPT, NAP1L4, NAPA, NCF1, NCOA3, NCOR2, NDFIP1, NDUFA11, NDUFA13, NDUFA6, NDUFB1, NDUFB10, NDUFB3, NDUFB4, NDUFS6, NDUFS8, NDUFV2, NEDD8, NEIL1, NELL2, NEU1, NFATC1, NFE2L2, NFKB1, NFKB2, NFKBIA, NFKBID, NFKBIZ, NGLY1, NHERF1, NIN, NINJ1, NKG7, NME3, NOP10, NOP53, NOP58, NOSIP, NPC2, NR3C1, NR4A1, NR4A2, NRDC, NSD3, NSF, NUCB1, NUDCD2, NUDT21, OAZ1, ODC1, OPTN, ORAI2, OSTF1, P2RY10, P2RY8, P4HA1, P4HB, PA2G4, PAG1, PAK2, PALM2AKAP2, PAM, PARK7, PARP1, PARP14, PARVB, PBXIP1, PCBP1, PCBP2, PCED1B, PCMT1, PCMTD1, PDCD1, PDCD6, PDE3B, PDE4B, PDE4D, PDIA6, PDLIM1, PEA15, PELI1, PEX3, PFKFB3, PFKL, PFN1, PGAM1, PGD, PGK1, PGM1, PHACTR1, PHLDA1, PHTF2, PIK3IP1, PIK3R1, PIKFYVE, PIM1, PIM2, PIM3, PKIG, PKM, PLAAT4, PLAC8, PLCG2, PLEK, PLEKHA2, PLIN2, PLPP5, PLSCR1, PMAIP1, POFUT4, POLD4, POLR1H, POLR2E, POLR2G, POU2F2, PPIB, PPM1G, PPP1CA, PPP1R12A, PPP1R15A, PPP1R18, PPP2R5C, PPP4C, PRDM2, PRDX1, PRDX3, PRDX5, PRDX6, PRF1, PRKAR1A, PRKCH, PRKD3, PRMT1, PSAP, PSMA1, PSMA3, PSMA4, PSMA5, PSMA6, PSMA7, PSMB10, PSMB2, PSMB3, PSMB6, PSMB8, PSMB9, PSMC4, PSMD13, PSMD8, PSME1, PSME2, PSTPIP1, PTGES3, PTPN1, PTPN22, PTPRC, PTPRCAP, PTTG1, PXK, PYCARD, PYHIN1, RAB10, RAB11A, RAB1B, RAB27A, RAB30, RAB8B, RAB9A, RABAC1, RABGAP1L, RAC1, RAC2, RAD21, RALA, RALGDS, RALGPS2, RALY, RAP1A, RASAL3, RASGRP1, RBM17, RBM3, RBPJ, RBX1, RCC1, RCSD1, REEP5, REL, RELB, RERE, RESF1, RFTN1, RGCC, RGPD2, RGS1, RGS2, RHBDD2, RHOA, RHOB, RHOC, RHOG, RIN3, RIPK2, RNASEK, RNASET2, RNF125, RNF130, RNF145, RNF149, RNF181, RNF19A, RNF213, RNF5, ROCK1, ROMO1, RORA, RPL10A, RPL22L1, RPL36A, RPL4, RPN1, RPS20, RPS27L, RPS4Y1, RRAS2, RRBP1, RSBN1L, RTCB, RTKN2, RUBCN, RUBCNL, RUNX3, S100A11, S100A4, S1PR1, SAMD9, SAMHD1, SAMSN1, SAR1B, SAT1, SBDS, SCAMP2, SDF4, SDHA, SEC11A, SEC11C, SEC14L1, SEC24A, SEC61B, SECISBP2, SEL1L3, SELENOH, SELL, SELPLG, SERF2, SERINC3, SERPINB1, SERPINB9, SERPINH1, SESN3, SETD5, SF1, SF3A2, SGTB, SH2D1A, SH2D1B, SH2D2A, SH3BGRL, SH3KBP1, SHISA5, SHMT2, SIPA1L1, SIRAL2, SIT1, SKAP1, SLA, SLA2, SLAMF1, SLC16A3, SLC1A4, SLC25A5, SLC2A3, SLC38A1, SLC38A2, SLC3A2, SLC50A1, SLC75A1, SLF1, SMAP2, SMC4, SMC6, SMCHD1, SMDT1, SMG1, SMIM14, SNAP23, SNAP47, SNRPD3, SNRPG, SNX2, SNX3, SNX5, SNX9, SOD1, SOD2, SP100, SP140, SPCS2, SPI1, SPIB, SPINT2, SPN, SPOCK2, SPPL2A, SPTAN1, SQSTM1, SREBF2, SRGN, SRI, SRRT, SRSF4, SRSF5, SSR3, ST6GAL1, ST8SIA4, STAM, STARD3NL, STARD7, STAT1, STAT3, STAT5A, STAT5B, STAT6, STING1, STIP1, STMN1, STX7, SUMO2, SURF4, SUSD3, SWAP70, SYNE2, SYNGR2, SYNRG, SYPL1, SYTL2, SYTL3, TAF1D, TAGAP, TAGLN2, TALDO1, TANK, TAP1, TBC1D4, TBCA, TCF4, TCL1A, TCP1, TESK2, TGFB1, THEMIS, TIGIT, TIMM17B, TIMP1, TLE5, TLK1, TLN1, TMBIM6, TMC8, TMCO1, TMED9, TMEM131L, TMEM140, TMEM179B, TMEM256, TMEM258, TMEM50A, TMEM59, TMOD3, TMX1, TNFAIP8, TNFRSF13C, TNFRSF18, TNFRSF1B, TNFRSF4, TNFRSF9, TNFSF10, TNIK, TNIP1, TOB1, TOX, TPD52, TPI1, TPP1, TPR, TRA2A, TRAF1, TRAF3, TRAPPC1, TRMT112, TSC22D4, TSPAN3, TSPO, TTC1, TTC3, TUBA1B, TUBA4A, TUBB, TUT4, TWF2, TXN, TXNIP, TXNL1, TYMP, TYROBP, UBB, UBC, UBE2A, UBE2B, UBE2E3, UBE2F, UBE2J1, UBE2L6, UBL5, UCP2, UNC119, UPP1, UQCRC2, USP15, USP22, USP47, USP48, UVRAG, UXS1, VAMP5, VAMP8, VASP, VCP, VCPKMT, VDAC1, VPS28, WAS, WDR1, WDR54, WDR83OS, WHAMM, WHRN, WIPF1, WNK1, WSB1, XCL1, XCL2, YWHAB, YWHAE, YWHAH, ZBTB25, ZC3H12D, ZCCHC7, ZEB1, ZEB2, ZFAND2A, ZFP36L1, ZFP36L2, ZNF292, ZNF331, ZNF581, ZNF706, ZNHIT1
